Paper: PMC7158666
Gene lists read by software from the paper's tables and supplementary files (Rummagene). Names were converted to human gene symbols, whatever the organism studied; row order is not kept.

Column: vaccines-08-00048.nxml--Abbr
Caption: identified, including 23 upregulated and 25 downregulated, corresponding to 18 and 23 proteins, respectively (**Table 1**)  Differentially expressed protein spots successfully identified by matrix-assisted laser desorption/ionization time-of-flight mass spectrometry (MALDI-TOF-MS)NGPS100A810345.1S100A913211.3ANXA1EFHD2GM923418173.8CAMPACTG1FTH1ALDH2CAPZA2SERPINB1APNPSRSF1GSNECH1P4HBPGAM128927.9BLVRBIGK-CCORO1ARDXSNRPFEZRGUK1RGS10TPI1ENO1PPIA18473.1EIF4HSOD116103.9GPX1COTL1PRDX2PARK7PDIA3HMGB1SH3BGRL3CMPK1RBM3ARPC5L
Genes (37): ACTG1 ALDH2 ANXA1 ARPC5L BLVRB CAMP CAPZA2 CMPK1 CORO1A COTL1 ECH1 EFHD2 EIF4H ENO1 EZR FTH1 GPX1 GSN GUK1 HMGB1 P4HB PARK7 PDIA3 PGAM1 PNP PPIA PRDX2 RBM3 RDX RGS10 S100A8 S100A9 SH3BGRL3 SNRPF SOD1 SRSF1 TPI1
